Source: Rummagene, which extracts columns of genes from supplementary tables. Genes are given as human symbols even where the study used another organism, and not in the table's order.

Genes (8): CDK6 CDKN2B CDKN1C CDKN2D CDKN1A CCND1 CCNE2 CCND3
Column: fgene-13-818719.nxml--Gene
Caption: The frequency of RB1 alteration increases markedly in NEPC compared to advanced prostate adenocarcinoma (**Table 2**)  Pocket protein pathway gene alterations in advanced prostate cancer aRB1RBL1RBL2CCND1CCND2CCND3CDK4CDK6CDKN2ACDKN2BCDKN2CCDKN2DCCNE1CCNE2CDK2CDKN1ACDKN1BCDKN1CCDKN3

Paper: PMC8971665
